Paper: PMC4024194
Gene lists read by software from the paper's tables and supplementary files (Rummagene). Names were converted to human gene symbols, whatever the organism studied; row order is not kept.

Column: main.nxml--Gene_symbol
Caption: taken from the complete data set based on their relevance with the respective categories (**Table 2**)  Significantly regulated proteome of VaD selected from the complete list of confidently identified proteinsaENO1ALDOAPGK1ALDOCLDHBLDHAPDHA1PDHBDLATACO2IDH2FHIDH3ASUCLG1SUCLA2ATP5A1ATP5BATP5JNDUFS1DLDUQCRC2ATP5OSDHBMT-CO2NDUFB8ALBHBBL1CAMNCAM1ICAM5FGAIGHA1IGHG2HBDIGSF8FGBIGLC2IGKCCOL6A3ENO2PEBP1ATP1A3RPS27ASYNPOPPP3CAABATALDH9A1SNAP25STX1BSLC1A2STX1AATP1A2SOD1FTH1FTLPRDX6GPX1GSRHSPA5HSP90AA1STIP1HSPA4HSPB1CCT8TBCANFASCVDAC1SNCGNPEPPSPEA15PREPPSMA6
Genes (68): ABAT, ACO2, ALB, ALDH9A1, ALDOA, ALDOC, ATP1A2, ATP1A3, ATP5F1A, ATP5F1B, ATP5PF, ATP5PO, CCT8, COL6A3, DLAT, DLD, ENO1, ENO2, FGA, FGB, FH, FTH1, FTL, GPX1, GSR, HBB, HBD, HSP90AA1, HSPA4, HSPA5, HSPB1, ICAM5, IDH2, IDH3A, IGSF8, L1CAM, LDHA, LDHB, MT-CO2, NCAM1, NDUFB8, NDUFS1, NFASC, NPEPPS, PDHA1, PDHB, PEA15, PEBP1, PGK1, PPP3CA, PRDX6, PREP, PSMA6, RPS27A, SDHB, SLC1A2, SNAP25, SNCG, SOD1, STIP1, STX1A, STX1B, SUCLA2, SUCLG1, SYNPO, TBCA, UQCRC2, VDAC1

Column: mmc1.xlsx-Suppl_Table_4-Unnamed_1
Caption: Supplemental Table 1. Demographics and Disease Variables of Individual Patients for Groups of Control and VaD patients.Supplemental Table 2. Complete information of the full list of the qualified proteins obtained from the bias and background corrected iTRAQ data set.Supplemental Table 3. The List of Up- and Down-regulated Proteins Short-listed Following a Two-step Filtering (p-value < 0.05, cut-off = 1.4 fold) of the Complete List of Confidently Identified Proteins.Supplemental Table 4. Significant Correlations obtained through Pearson's product moment Correlation Performed Individually on VaD and Control Groups as well as on Combined VaD/Control Group
Genes (8): ALB, HSPA4, ICAM5, MT-CO2, NCAM1, PEA15, SDHB, SYNPO

Column: mmc1.xlsx-Suppl_Table_4-Unnamed_4
Genes (10): HSPA4, ICAM5, MT-CO2, NCAM1, NDUFB8, SDHB, SOD1, SYNPO, UQCRC2, VDAC1

Column: mmc1.xlsx-Suppl_Table_4-Unnamed_5
Genes (8): HSPA4, MT-CO2, NDUFB8, PEA15, SDHB, SOD1, SYNPO, VDAC1

Column: mmc1.xlsx-Suppl_Table_4-Unnamed_8
Genes (7): HSPA4, ICAM5, MT-CO2, NCAM1, PEA15, SYNPO, VDAC1
